Paper: PMC5834447
Gene lists read by software from the paper's tables and supplementary files (Rummagene). Names were converted to human gene symbols, whatever the organism studied; row order is not kept.

Column: 41598_2018_22194_MOESM1_ESM.docx-0-GENES_ID
Caption: minimum treatment-induced RC effect. A set of selected transcripts is shown in Supplementary Table **S1**  Supplementary Material
Genes (82): E2F3, SLC25A33, PAK2, FCER1G, LYN, ANG, CCL18, EDN1, CIDEA, HLA-DMA, AOX1, COX11, GUCY1A1, MAX, IFI30, FYN, ALOX5AP, PLA2G4C, ACACA, PPP3CC, MME, GUCY1A2, GUCY1B1, IRF1, COX7A2, RAC2, FAP, SLC25A27, LPL, TAB2, SLC25A11, HCLS1, IDH2, PDE9A, PTPRC, SLC25A16, CTSS, PTPN6, BTK, CD163, CYBB, SYK, RIPK1, ITGB2, C3AR1, NDUFS1, COX4I2, IFNGR1, BLNK, PLA2G7, ADM, NDUFA5, CXCL9, FYB1, STAT1, GPAM, CCL16, PPARGC1A, MAP2K4, PDE3A, CD44, ADIPOR1, MAP2K1, CD74, IFIT2, GAB2, GBP2, MAP3K7, SUCLG1, PLCG1, ELOVL5, LCP1, PIK3CB, PDP1, ELOVL7, NDUFB4, RAPGEF5, CLU, COX7A2L, SLC25A18, ELOVL6, CD14
